Paper: PMC11788703
Gene lists read by software from the paper's tables and supplementary files (Rummagene). Names were converted to human gene symbols, whatever the organism studied; row order is not kept.

Column: alm-45-2-121.nxml-Table_1-Gene
Genes (22): NUDT15 CYP2C19 RYR1 CYP4F2 G6PD CYP2C9 SLCO1B1 HLA-B HLA-A VKORC1 CYP3A5 UGT1A1 TPMT CFTR CACNA1S DPYD CYP2D6 NAT2 IFNL4 ABCG2 IFNL3 CYP2B6

Column: alm-45-2-121.nxml-Table_5-Gene_name
Genes (9): CFTR CYP2C19 UGT1A1 G6PD CYP2D6 VKORC1 TPMT CYP2C9 NUDT15

Column: alm-45-2-121-supple.pdf-2-GBA
Genes (8): NR4A2 IFNL4 HLA-B NUDT15 POLG IFNL3 VKORC1 NAT2
